Paper: PMC2809764
Source: Rummagene, which extracts columns of genes from supplementary tables. Genes are given as human symbols even where the study used another organism, and not in the table's order.

Column: ppat.1000731.s005.xls-H_sapiens-Symbol
Caption: or 3 hours. C. Pie diagram of up-regulated genes during UPR in four organisms (**Table S3**)  UPR up-regulated genes from S. cerevisiae; C. elegans; D. melanogaster and H. sapiens. To sieve genes that participate in UPR in S. cerevisiae, we repeated the computational procedure as described in the original article [3]. Genes participating in UPR in C. elegans were derived from the supplementary tables S1 and S2 of the article [32]. In D. melanogaster, fold changes were averaged over all replicates under each experimental condition. Up-regulated genes participate in UPR were identified as genes whose level increased by 1.5 fold following DTT treatment and whose fold change was at least twice as that of the fold change in the mutants (Ire1- and Xbp1-) [33]. In H. sapiens, genes were identified as UPR candidates if their level following DTT treatment for 1 hour was increased by at least 1.5 fold (versus untreated), and if their fold change after 4 hours was greater than after 1 hour of treatment [34].(0.18 MB XLS)  Click here for additional data file
Genes (67): ABHD6, ANKRD11, BCL10, BIRC3, C4A, CALR, CASP4, CBR4, CCNG2, CDC6, CDK2AP2, CDKN1A, CEBPB, COPZ2, CPEB4, CREM, CTH, CYP3A4, DDIT3, DDR2, DERL3, DNAJB11, DNAJB9, EDEM1, ERBB3, FANCM, H2AC18, H2AC25, H2AC6, HERPUD1, HSP90B1, HYOU1, IRF9, ITGA8, KRT17, KYNU, MAP1LC3B, MXD1, NFIL3, P4HB, PDE4DIP, PDIA4, PDP1, PLEKHA4, PMAIP1, PNRC1, REPS1, RNF111, SACM1L, SEL1L, SELENOK, SENP5, SERP2, SLC22A9, SLC35B1, SLC38A2, SLC6A19, SOX6, STARD4, TBC1D25, TM4SF1, TMED7, TMEM41B, TRAK2, TSC22D1, TXNIP, ZNF217
